Source: Rummagene, which extracts columns of genes from supplementary tables. Genes are given as human symbols even where the study used another organism, and not in the table's order.

Genes (8): ACSL4, FYN, GAPDH, GPX4, HMOX1, LCN2, LPCAT3, SLC7A11
Column: FSN3-14-e72281-s001.docx-1-Gene

Paper: PMC13520794
